Source: Rummagene, which extracts columns of genes from supplementary tables. Genes are given as human symbols even where the study used another organism, and not in the table's order.

Genes (17): ABCA8, ANOS1, ATXN1, BMP2, CEMIP2, CHL1, DNM3, DOCK4, FGF2, GCLC, GRB10, PAPPA, PGM2L1, SNCA, SOX7, TGFBR1, ZEB2
Column: jcav12p6756.nxml--Gene
Caption: Table **5**  Correlation analysis of miR-338-5p and mRNAFGF2ATXN1GRB10SOX7DNM3ABCA8ZEB2PGM2L1TMEM2GCLCCHL1BMP2DOCK4TGFBR1PAPPA

Genes (15): ABCA8, ATXN1, BMP2, CEMIP2, CHL1, DNM3, DOCK4, FGF2, GCLC, GRB10, PAPPA, PGM2L1, SOX7, TGFBR1, ZEB2
Column: jcav12p6756.nxml--Target_GeneSymbol
Caption: Table **5**  Correlation analysis of miR-338-5p and mRNAFGF2ATXN1GRB10SOX7DNM3ABCA8ZEB2PGM2L1TMEM2GCLCCHL1BMP2DOCK4TGFBR1PAPPA

Paper: PMC8518007
